Paper: PMC11380502
Source: Rummagene, which extracts columns of genes from supplementary tables. Genes are given as human symbols even where the study used another organism, and not in the table's order.

Column: NXG-2024-100051.nxml-Table_1-Gene
Genes (12): IL20RB, ZNF227, ZNF226, ZNF233, KIF1B, MCTP1, MACROD2, ZNF235, CNTN5, HLA-DMA, TARDBP, ZNF112
